Paper: PMC6590236
Source: Rummagene, which extracts columns of genes from supplementary tables. Genes are given as human symbols even where the study used another organism, and not in the table's order.

Column: IJC-145-435-s002.xlsx-Sheet1-Table_S1_Primer_sequences_of_assays_used_for_quantitative_PCR
Caption: 1x SYBR GrandMaster Mix and 400 nM forward and reverse primers (Supporting Information Table **S1**)  Table S1 Primer sequences of assays used for quantitative PCR  Click here for additional data file
Genes (23): GAPDH IL6 JAK1 JAK2 LIF LIFR PIAS1 PIAS2 PIAS3 PIAS4 SOCS1 SOCS2 SOCS3 SOCS4 SOCS5 STAT1 STAT2 STAT3 STAT4 STAT5A STAT5B STAT6 TYK2

Column: IJC-145-435-s004.xlsx-Blad1-Genes_upregulated_in_doxorubicin-treated_cells
Caption: downregulated in all MLS cell lines. For complete gene lists see Supporting Information Table **S3**  Table S3 Regulated genes comparing doxorubicin‐treated cells with control cells in all MLS cell lines  Click here for additional data file
Genes (306): ABCA8 ABCC9 ABCF1 ABI3BP ABTB2 ACSL5 ACTBL2 ADAMTS1 ADAMTS4 ADAMTS5 ADGRF4 ADGRL4 AGBL2 ALDH1L2 ALG10B ALOX5AP AMTN ANAPC5 ANGPTL4 ANOS1 AOC2 APLP1 AREG ARF3 ARHGAP28 ARRDC4 ASNS ATP6V0B BCL2A1 BEST1 BIRC3 BMP4 C1D C1S C4BPB C5 CADM3 CALCA CANX CARD6 CATSPERQ CCL2 CCL20 CCL28 CCNA1 CD24 CD68 CDKL4 CEMIP CEMIP2 CFAP263 CFH CFI CFL1 CHAC1 CLDN1 CLEC2D COPZ1 CSGALNACT2 CTH CTSS CXCL10 CXCL11 CXCL12 CXCL5 CXCL6 CXCL8 CYB5R2 CYP4F11 DACT1 DAD1 DCN DENND2C DNER DRAM1 DSN1 DUSP5 DUSP6 EBI3 EFCAB13 EFNA5 EIF3D EIF4G2 EPB41L5 ERN1 ESM1 ETV4 ETV5 F2RL2 FAM43A FAU FBXO48 FCRLA FGF13 FLRT3 FLT1 FNTA FRZB GALNT12 GARIN1A GATA6 GBP4 GCH1 GDF15 GOLGA8A GPR87 GPRC5B GREM1 GRN GUCY1A2 GUK1 HAS2 HES1 HINT1 HLA-A HNRNPD HSD17B14 ICAM1 ICAM2 IDUA IFI30 IGFBP2 IGFBP3 IGFBP5 IGFBP7 IL11 IL1A IL1B IL20RB IL2RG IL32 IL33R INA INHBA IQCB1 ITGB3 JAG1 JAM2 JTB KAT7 KBTBD8 KCNA1 KCNJ2 KCNK2 KCNMB3 KDM2B KDM6B KIT KLHDC1 KLHDC7B KRT34 KRTAP1-5 KRTAP21-2 KRTAP4-12 LAMP3 LDHC LGALS9 LOX LRCH2 LRRN3 LSR LUM LY96 LYZ MANSC1 MAPDA MC4R MFGE8 MFSD11 MFSD2A MGP MMP1 MMP10 MMP12 MMP3 MR1 MSC MYB MYCT1 MYH15 NARS1 NBEAL1 NLRC4 NONO NRCAM NTRK2 NUPR1 OLR1 OR51A4 OR8H2 OTULINL PARK7 PCDH10 PCDH7 PCDH9 PCED1A PDE3A PIGL PLA2G4C PLAT PLEKHG7 POSTN PPP1R3C PRDM1 PRLR PSAT1 PTER PTGS2 PTHLH QPRT RASGRP3 RGS4 ROR1 RPL24 RPL34 RPL37 RPL4 RPS6 RSPO3 RTCB RWDD2A SART1 SART3 SAT1 SERPINA9 SERPINB10 SERPINB2 SERPING1 SESN2 SEZ6L2 SH2D1B SHBG SHC4 SIPA1L2 SLC25A3 SLC25A35 SLC66A1 SLC7A11 SMC1B SMPDL3B SNRNP200 SNRPN SOX4 SOX9 SPINT1 SPN SPOCK1 SPP1 SPRY3 SPX SRP14 SSTR1 STC1 TARDBP TAS2R31 TBC1D8 TEK TFPI2 THBD TIE1 TLR4 TLR7 TM6SF1 TMEM140 TMEM156 TMEM171 TMEM217 TMEM47 TMEM52B TMEM86A TMEM87B TNFAIP3 TNFAIP6 TNFRSF21 TNFRSF9 TNFSF15 TNFSF18 TNFSF4 TP53INP1 TRIB2 TSACC TXNIP UBD ULBP1 USP22 VCAM1 VIP WDR45 WNT5A XKR3 XKR9 ZIC2 ZMAT1 ZNF256 ZNF331 ZNF430 ZNF486 ZNF681 ZNF699 ZNF724 ZNF730 ZNF737 ZNF738 ZNF83 ZNF93 ZPR1

Column: IJC-145-435-s004.xlsx-Blad1-Unnamed_1
Genes (512): ABCA1 ABCA12 ABI3BP ACER2 ACSL5 ACSM5 ACTA2 ACTN2 ADGRE1 ADGRG1 ADGRG6 AEN AGBL2 AIM2 AMTN ANAPC5 ANGPT2 ANGPTL4 ANKRA2 ANKRD1 ANO4 ANTXR2 ANXA10 APOBEC3C APOBEC3D APOBEC3G APOL6 AREG ARF1 ARRDC4 ASPA ATF3 ATP6V0B AVPI1 B2M BCL2A1 BCL6 BHLHE40 BIRC3 BST2 BTBD8 BTG2 BTG3 C1R C1S C3 C3AR1 CA8 CA9 CALB1 CAMKK2 CARD16 CARD6 CASP1 CCL2 CCL26 CCL3L3 CCL5 CCND1 CD177 CD274 CD33 CD38 CD68 CD70 CD83 CDCP1 CDH3 CDH8 CDK14 CDKN1A CEACAM1 CES2 CES3 CFB CGA CH25H CHEK2 CHRNA6 CLCA2 CLEC17A CLTRN CMPK2 COPZ1 COX6B2 CPXM1 CREBRF CSAG2 CTSO CTSS CXCL10 CXCL11 CXCL16 CXCL5 CXCL8 CYP11A1 CYYR1 DAPP1 DCAF8 DDB2 DDIT4 DDO DDX5 DDX60 DDX60L DHRS9 DHX58 DIRAS3 DNAI3 DNMBP DRAM1 DRAXIN DSG3 DTX3L DUSP5 DUX4 DYRK3 EBI3 ECM1 EDA2R EDARADD EFNB1 EIF4G2 EMP3 EPHA2 ERAP1 ERRFI1 ERVV-2 ESM1 ETV4 ETV7 EVI2B FAM180A FAS FAU FDXR FEZ1 FOSL1 FOXL1 FRG2C GADD45A GALNT12 GBP4 GBP5 GCNT4 GDF15 GMCL2 GMPR GNGT2 GOLGA8A GPR3 GPR4 GPR87 GRB10 GRHL3 GRPR GUK1 HAS2 HBE1 HELZ2 HERC5 HERC6 HINT1 HK2 HLA-A HLA-B HLA-C HLA-DOB HLA-E HLA-F HLA-G ICAM1 IDO1 IFI16 IFI27 IFI30 IFI35 IFI44 IFI44L IFI6 IFIH1 IFIT1 IFIT1B IFIT2 IFIT3 IFIT5 IFITM1 IFITM2 IFITM3 IFNL1 IGDCC4 IGFBP6 IK IL11 IL12A IL12RB1 IL13RA2 IL18 IL1A IL1B IL1R1 IL1RAPL1 IL22RA1 IL24 IL2RG IL6 IL7 IL7R INPP5D IRF1 IRF7 IRF9 ISG15 ISG20 ITGA2 ITPR3 IZUMO3 JAM2 JTB KAT7 KCNJ2 KCNN4 KDM2B KDM4E KDM7A KLB KLF2 KLF4 KLHDC7B KRT14 KRT34 KRT81 KRTAP2-3 KRTAP4-11 KRTAP4-12 KRTAP4-5 KRTAP4-7 KXD1 L3MBTL4 LACC1 LAMP3 LAP3 LAPTM5 LCE1F LGALS3BP LGALS9 LIF LPXN LRRC4C LSR LY6K LYST MAGEA11 MAPKBP1 MAST4 MBD3L2 MDM2 MELTF MLKL MMP1 MMP12 MMP13 MMP14 MMP3 MR1 MSMB MUC1 MUC15 MX1 MX2 MXD1 MYEOV MYPN N4BP1 NAA11 NBEAL1 NCAM2 NCF2 NDRG1 NFE2L3 NFKBIZ NIPAL4 NLRP1 NLRP3 NMI NMNAT2 NOCT NONO NR1D1 NT5E NUPR1 OAS1 OAS2 OAS3 OASL OLR1 OR1F1 OR2L2 OR7C1 ORAI3 OTUD1 PADI4 PAQR5 PARD6G PARP12 PARP14 PARP6 PARP9 PATL2 PCDHB13 PCDHB4 PCDHB6 PCDHB8 PCED1A PDCD1LG2 PDE10A PHF11 PHLDA1 PHLDA3 PIGL PIK3AP1 PIM1 PLA2G1B PLAAT2 PLAAT4 PLAT PLAU PLAUR PLCG2 PLK3 PLSCR1 PLTP PLXNA2 PLXNB3 PMAIP1 PML PNP PNPT1 PPP1R3C PPP4R3C PRAMEF1 PRAMEF12 PRAMEF2 PRAMEF20 PRAMEF5 PRAMEF8 PRDM8 PRDX5 PROCR PRRG4 PRSS23 PSG7 PSG9 PSMB8 PSORS1C1 PSTPIP2 PTAFR PTER PTGER4 PTGS2 PTPN22 PTX3 QPRT REN RFPL4B RFX8 RGMB RHEBL1 RIC3 RIGI RNASE7 RND3 RNF149 RNF180 RNF19B ROBO4 RPL14 RPL24 RPL28 RPL30 RPL35 RPL9 RPS24 RPS27A RPS27L RPS6KA5 RPS6KC1 RPS7 RRAD RRM2B RSAD2 RTP4 SAA2 SAMD9 SAMD9L SART3 SAT1 SCN3A SECTM1 SELL SEMA3A SEMA3B SEMA7A SERPINB2 SERPINB3 SERPING1 SESN1 SESN2 SFN SGCZ SH2D1B SLAMF7 SLC15A3 SLC25A28 SLC2A12 SLC2A3 SLC31A2 SLC34A2 SLC37A2 SLC44A5 SLCO4A1 SLFN12 SLFN5 SMC1B SMOX SNRNP200 SNX32 SP100 SP110 SPINK6 SPOCK1 SPRY2 SPRY4 SRP14 SSX1 SSX4B STAT1 STAT2 STC1 STING1 SUSD6 TAC3 TAP1 TAPBPL TCN2 TDRD7 TEC TENT5A TFPI2 THEMIS2 TIE1 TLR3 TM4SF1 TMED2 TMEM106A TMEM140 TMEM144 TMEM156 TMEM158 TMEM171 TMEM40 TMEM52B TMEM62 TMPRSS15 TNFAIP3 TNFRSF10B TNFRSF14 TNFRSF1B TNFRSF8 TNFSF10 TNFSF18 TNFSF4 TP53I3 TP53INP1 TP73 TRAF1 TRANK1 TRIB3 TRIM21 TRIM22 TRIM38 TRIM43B TRIM49 TRIM49B TRIM6 TRIML2 TSKU TXNIP UBA7 UBE2L6 UCN2 UGT3A2 UGT8 UNC93B1 USP17L20 USP18 VAMP5 VCAM1 VEGFA VEGFC XAF1 XKR3 YAE1 ZC3H12C ZC3HAV1 ZDHHC1 ZFP36L2 ZNF600 ZNF716 ZNFX1 ZP4 ZSCAN4

Column: IJC-145-435-s004.xlsx-Blad1-Unnamed_2
Genes (321): ABCA1 ABCA8 ABCG1 ABLIM3 ACSL5 ADA2 ADAM19 ADGRF4 AIM2 AKNA ALOX5AP AMELY AMIGO2 AMPD3 ANAPC5 ANPEP ANTXR2 APOL6 AREG ARRDC3 ASS1 ATP6V0B BATF3 BCL2A1 BDKRB2 BEX4 BIRC3 C1D C1S C3 C3AR1 CALHM5 CAMKK2 CANX CASP1 CASP5 CCDC169-SOHLH2 CCDC71L CCL20 CCL5 CCRL2 CD68 CD74 CDCP1 CEACAM7 CEBPD CECR2 CEMIP CFB CFL1 CH25H CLDN1 CMKLR2 CMPK2 COL15A1 COPZ1 CREBRF CSF2 CSF2RA CSF3 CTSO CTSS CX3CL1 CXCL10 CXCL11 CXCL2 CXCL3 CXCL5 CXCL8 CYB5R2 CYP11A1 CYP3A5 DDIT4 DHRS3 DIRAS3 DLL1 DNER DPP4 DTNA DUSP5 DUSP6 EBF1 EBI3 EHF EMP1 ERN1 ETS2 ETV4 ETV5 ETV7 EVI2B FABP3 FAM221A FAR2 FBXO32 FCRLA FMNL1 FOXF1 FRMD4B FRZB FUT8 FZD4 GALC GALNT12 GBP3 GBP4 GBP5 GBP6 GCH1 GDF15 GDI2 GJB2 GMPR GNA15 GNAO1 GPNMB GPR3 GRB10 GUK1 GYPC HAS2 HERC5 HEXA HINT1 HIVEP2 HLA-A HLA-DPA1 HLA-DQA1 HLA-DRA HLA-E HNRNPM HS3ST3B1 HTATIP2 ICOSLG IFIH1 IFIT2 IFNL1 IFNL2 IGFBP6 IL11 IL12RB1 IL1A IL1B IL1R1 IL20 IL20RB IL22RA1 IL23A IL24 IL36G IL6 INSIG1 IRF1 ITGA1 ITGA11 ITGA2 ITGA8 ITGB5 JADE2 KDM7A KIAA1217 KIF21B KLF11 KLF2 KLF9 KLHDC7B KLHL24 KRTAP19-7 LAMB3 LAMP3 LCE1F LCN2 LCP1 LGALS9 LHFPL5 LIF LIPG LPXN LRIG1 LRRC15 LY96 MAP3K5 MEF2D MFSD2A MILR1 MKX MME MOCOS MORN3 MR1 MXD1 MYEOV NAMPT NBEAL1 NCF2 NCR3LG1 NFE2L1 NFKB2 NFKBIZ NGFR NHLRC3 NLRP3 NPAS2 NR1D1 NR4A2 NRP1 NT5E NUTF2 OAS1 OASL OPTN OTUD1 P2RX7 PAEP PDCD1LG2 PDE10A PHLDA1 PIK3AP1 PIM2 PLAAT4 PLCG2 PMAIP1 PNPLA1 POU2F2 PPP1R3C PRAMEF1 PRB4 PRDM8 PRDX5 PTGES PTGS2 PTPRH RAMP2 RASEF RASGRF2 RELN RHBDF2 RNF19B RPL30 RPL37 RRAD RSAD2 RTCB RTP4 RUNX3 SAA1 SAA2 SALL1 SART3 SAT1 SCG2 SEL1L3 SERINC2 SESN2 SH2B3 SH2D2A SLC12A7 SLC13A3 SLC16A6 SLC18B1 SLC22A15 SLC2A12 SLC37A1 SLC37A2 SLC9A4 SMC1B SNAP25 SOX5 SPRY1 SPRY4 SQOR ST3GAL1 STC1 SUCNR1 SVIL TAP1 TAPBPL TARP TCN2 TDO2 TENM2 TES TLR7 TM6SF1 TMEM156 TMEM71 TMEM86A TNFAIP2 TNFAIP6 TNFRSF10B TNFRSF11B TNFRSF1B TNFSF10 TNFSF18 TNIP1 TOX2 TRANK1 TRIB3 TRIM22 TRIML2 TSKU TSPAN18 TUBE1 TXNIP UBE2L6 UBQLNL UCN2 UNC5B USP18 VCAM1 VDR VEGFA VEPH1 VNN2 WIPF1 WIPI1 WNT5A XKR9 YPEL1 ZC3H12A ZC3H12C

Column: IJC-145-435-s004.xlsx-Blad1-Genes_downregulated_in_doxorubicin-treated_cells
Genes (194): ACAT2 ACO1 ADAMTS2 ADM AGPAT4 AHNAK ANAPC5 APLN ARF3 ARG2 ARSJ ATOH8 ATP6V0B B3GLCT BACE1 CACNG4 CAMKK2 CARM1 CCBE1 CCDC167 CDKN2C CFL1 CGB8 CILK1 CNPPD1 COL8A1 COMMD10 COPZ1 COQ3 CPED1 CRABP2 CUTC CXXC5 DGKB DHCR7 DIAPH2 DIO2 DOCK10 DPYD DUX4 EBPL EIF3D EIF4G2 ENOX1 EVI2B FAM20C FAU FHIP1A FHOD1 FJX1 FNTA FRMD5 FRRS1 GDI2 GLRB GPAT3 GRIK2 GSTA4 H1-0 H1-10 H1-2 H1-4 H1-5 H1-6 H2AC13 H2AC14 H2AC15 H2AC17 H2AC19 H2AC20 H2AC21 H2AC4 H2AC6 H2AC7 H2AC8 H2BC13 H2BC14 H2BC15 H2BC21 H2BC3 H2BC5 H2BC9 H3C10 H3C11 H3C14 H3C7 H4C12 H4C16 H4C2 H4C3 H4C4 HDAC8 HFE HIBADH HINT1 HLA-DQA1 HLA-DRA HNRNPD HNRNPM ID1 ID3 ID4 IER5L IK INSIG1 INSYN2B IRAK1BP1 ITGBL1 KARS1 KAT7 KCNMA1 KDM2B KRT80 KRT81 KRTAP19-6 LDLR LGALSL LMNB1 LOXL1 LRP8 LSS MB21D2 ME1 MEIS2 MKKS MSTN MT1F MT1G MT1M MVK NAV1 NBEAL1 NBPF19 NEGR1 NQO1 OMA1 OPN3 OR2AG1 OR2T8 OR52E8 PCDHB2 PCDHB5 PCOLCE2 PEPD PER3 PHKB PIK3C2B PLAC8 PLCB4 PLCE1 PLS1 POFUT4 POTEH PPA2 PPIP5K1 PPP2R3A PRUNE2 PSG7 RAC3 RPL10A RPL14 RPL18 RPL28 RPL30 RPS3A RPS7 SBF2 SCD SCFD2 SEC24D SEMA3D SEMA3F SFRP1 SFXN3 SH3RF2 SLC16A3 SLC16A7 SLC25A3 SPTLC3 STAC STAG1 STEAP3 TAF10 TAS2R46 TBC1D8B TENT5B TLL1 TMTC4 TRHDE TSTD3P VAT1L ZFHX4 ZMIZ1 ZNF300

Column: IJC-145-435-s004.xlsx-Blad1-Unnamed_4
Genes (239): ABCC4 ABCD3 ACACA ACKR3 ACO1 ADAMTS5 ADRA2A AKAP5 AMPH ANAPC5 ANOS1 AR ARF3 ARHGAP28 ARHGAP42 ATP6V0B ATPSCKMT ATRNL1 BCAT1 BMP4 CABLES1 CACNG4 CADM3 CAMK4 CAMKK2 CANX CATSPER2 CCDC167 CCDC85A CD24 CDH6 CDON CELF2 CFL1 CHML CNPPD1 COL3A1 COL8A1 CRISPLD1 CYP24A1 CYTL1 DGKB DOCK11 EBF1 EBF2 ECH1 EDIL3 EDN1 EIF3D EIF3F EIF4G2 EML5 ENPP1 EPB41L3 EXOC5 F2RL1 FAABTP FAM171A1 FAP FAR2 FAT3 FAXC FHIP1A FITM2 FKBP11 FLRT2 FNTA FOCAD FOS FRAS1 GALNT16 GDF6 GDI2 GFRA1 GLS GPR137C GUK1 GXYLT2 H1-5 H2AC11 H2AC13 H2AC14 H2AC15 H2AC17 H2AC4 H2AC8 H2BC13 H2BC14 H2BC3 H2BC5 H3C11 H3C2 H3C6 H4C13 H4C2 H4C4 HACD2 HES1 HNRNPD HOOK3 HOXA2 ID1 ID3 IK ILDR2 IMMP1L ITGAV JTB KAT2B KAT7 KCND2 KCNT2 KCTD8 KDM2B KIF20A KIF5C KLHL4 LBR LOC728392 LPAR4 LRRC7 LYPD1 MARCKS MARK1 MCOLN3 MDGA1 ME1 MEDAG MEST MID1 MMP2 MMP24 MORN3 MOXD1 MSC MT1F MT1G MT1M NAP1L3 NBEA NBEAL1 NEO1 NETO1 NEXN NFIB NIN NOX4 NPPB NPR3 NQO1 NRK NUDT11 OR2T35 OR2T8 PABPC4L PAPSS2 PARK7 PCDH10 PCDH18 PCF11 PCLO PDZK1 PKIA PLBD1 PLCE1 PLPPR4 POPDC3 POSTN PPARG PPIP5K1 PRKAR2A PRKCA PRR11 PRUNE2 PSMB2 RAB3B RAB4A RAP2A RFLNB RGS7 RNF150 ROBO1 RPL14 RPL4 RPL6 RPS10-NUDT3 RPS27A RPS3A RPS6 SART1 SART3 SCN9A SDC2 SEMA3E SERAC1 SGCG SHC3 SLC10A5 SLC25A3 SLC38A4 SLIT3 SLITRK3 SLITRK5 SMAD6 SNAI2 SNRNP200 SNRPN SPAST SPATA6 SRP14 STAC STK26 SYTL5 TAF10 TAGLN TARDBP TENM2 TGFB2 TGFBI TLL1 TMEM14A TMEM98 TMOD2 TMSB15A TNFRSF19 TRAM1L1 TRHDE TRIM58 TRPC6 TTLL7 UBE4B USP22 VAT1L VCAN WNT2 WNT5A ZBTB20 ZNF681 ZNF735

Column: IJC-145-435-s004.xlsx-Blad1-Unnamed_5
Genes (215): ACTBL2 ADAMTS1 ADAMTS15 ADAMTS5 ADAMTS6 ADGRG6 ADM ALPK2 ANAPC15 ANAPC5 ANKRD1 ANKRD30B ARF3 ARSJ ASPM ATOH8 ATP6V0B ATP8B1 BEND6 BLID BMP4 BMP5 CAMK2D CAMKK2 CANX CCDC85A CCN1 CCN2 CD177 CDON CENPE CHRDL1 CITED2 CKS2 CNKSR3 COL12A1 COL3A1 COL8A1 CPA3 CPA4 CRHBP CRIM1 CUL4B CXCL14 DDX39B DIO2 DKK1 DOCK2 DPYD DSC3 DSEL EDN1 EEF2 EFNA1 EID3 EIF3D EIF3F EIF4A2 EIF4G2 ENPP1 F3 FAT3 FAU FBN2 FKBP11 FLNC FMN2 FNTA FOCAD GDI2 GLDC GPR37 GPRC5B GRPR GSG1 H1-1 H1-3 H1-5 H1-6 H2AC13 H2AC15 H2AC21 H2AC8 H2AX H2BC13 H2BC3 H3C2 H3C6 H3C8 H4C12 H4C2 HES1 HIGD2A HNRNPD HNRNPK HOXC13 ID1 ID3 IK IL6R IL7 INSYN2B ITGBL1 KAT7 KDM2B KIF20A KIF21A KIT KRTAP2-3 KRTAP4-12 KRTAP4-8 LMO7 LOC728392 LPCAT2 LYPD1 MAN1A1 MAP1A MARCHF4 MBOAT2 MEDAG MGARP MID1 MMP16 MOXD1 MPP7 MT1A NARS1 NBEA NBEAL1 NEGR1 NEXN NOP56 NPPB NQO1 NR2F2 NUAK1 NUDT11 ODAD2 OR2T35 OR5M1 OSBPL6 OXTR PARK7 PCDH10 PCDH7 PDE1C PGGT1B PGM5 PKIA PKP2 PLCB4 PLK2 POLR3G POTEH PPIP5K1 PRAMEF18 PRKCA PRPF8 RASA4 RASA4B RGS7 RHOA ROBO1 RPL11 RPL18 RPL24 RPL28 RPL30 RPL6 RPL9 RPS11 RPS13 RPS27A RPS3A RPS6 RPS7 RTCB SAMD12 SART1 SART3 SEMA3D SERTAD4 SLC25A3 SLIT2 SMAD6 SNRNP200 SNRPN SOBP SPACA5 SPAG7 SRP14 SSBP2 STARD5 STARD7 STK26 STXBP6 SUSD5 SYDE2 TAGLN TARDBP TENT5B TGFB2 THBS1 TLL1 TMEFF2 TPM1 TRIM48 TRIM58 USP22 UTRN VGLL3 ZNF430 ZNF714 ZNF732 ZNF804A
